Gene lists read by software from the paper's tables and supplementary files (Rummagene). Names were converted to human gene symbols, whatever the organism studied; row order is not kept.

Genes (6): GSDMB IL13 HLA-DRA IL33R TSLP IL33
Column: v319.xml-Table_3-Gene

Paper: PMC10528448
